Paper: PMC8946783
Source: Rummagene, which extracts columns of genes from supplementary tables. Genes are given as human symbols even where the study used another organism, and not in the table's order.

Column: cells-11-00983.nxml--Target_Gene_s
Caption: There are numerus miRNAs that protect myocardial injury by regulating autophagy (**Table 1**)  Main miRNAs linked to regulation of apoptosis, necrosis, and autophagy in cardiovascular disordersBcl2VDAC1CDK8Mapk14PTEN/PI3K/AKTSPARC/TGF-β1/SMADGATA-4HMGB1TAGLN2, HSP60, HSP70, Apaf1, Caspase3,8,9TLR4KLF15HMGB1, Rac1HIPK2FBXO28APCE2F3PARP-1TRPV3PDCD10CypDFADDRIP1PIPK3Caspase-8P53ANT1STAT3BimUsp15Egr-1Lc3-II, p62, TNF-αBeclin-1FoxO3FRS2HSPA5/MAPK-mTORSIRT1PDCD4MO25/LKB1/AMPKATG7PCDH17
Genes (21): FRS2, FBXO28, PPIF, TRPV3, HMGB1, VDAC1, FADD, TP53, PARP1, CDK8, SIRT1, TLR4, APC, HIPK2, PDCD10, STAT3, PDCD4, PCDH17, ATG7, KLF15, E2F3
